Paper: PMC5676059
Gene lists read by software from the paper's tables and supplementary files (Rummagene). Names were converted to human gene symbols, whatever the organism studied; row order is not kept.

Column: ACEL-16-1276-s003.xlsx-Protein_lists_related_to_Fig_1A-Table_S3_Protein_lists_used_to_create_Figure_1A; ACEL-16-1276-s003.xlsx-Protein_lists_related_to_Fig_1C-Table_S3_Protein_lists_used_to_create_Figure_1C
Caption: not affect the age‐related differences in the abundance of these proteins (Fig. 1A, Table **S3**)  Table S3 Protein lists used to create Fig. 1  Click here for additional data file
Genes (110): MT-CO2 POTEJ COQ8A FHL5 ACTN1 PAM ALDOB VCL PLIN4 DLST PRDX6 LMAN2 GYG1 HNRNPK ATP5PO KRT19 VRK1 GYS1 ALDH5A1 ESD ATP5ME COX5B GPT TCAP AKR1B1 PDLIM1 NDUFAF4 DNM1L PRDX5 AMPD3 ANKRD22 PTGR2 PADI2 CHAT ZNF512 UQCRB HSPD1 ZPBP GSTZ1 DECR1 TAGLN RAB1A TPI1 HSPB6 CEP126 PACSIN3 ANKZF1 HSPA8 DRC11 ACADM SELENBP1 GLO1 GNAZ SARS2 FBP2 CAPZA1 DHFR LRRFIP1 LDB3 TUBA8 PPP1CA ADCK2 PKM COL6A3 MDH1 MYH3 PGM1 DOK1 ATP2A1 ATP5PD UQCRFS1 PHB1 MDH2 CSRP3 PPP2R1A MYH1 ALB FABP3 UBA52 CYC1 KRT1 FHL3 PFN1 TTR NAA15 NDUFS3 PGK1 ZNF618 LDHB NDUFS2 GOLM1 LRATD2 CFL2 ATP5F1B HSPA4 LDHA PHB2 ACTBL2 HSP90AB1 MYOZ1 EIF3E C19orf81 LTO1 IDH2 ITM2A TAT RPS16 CKMT2 SOD2 ATP2A3

Column: ACEL-16-1276-s003.xlsx-Protein_lists_related_to_Fig_1A-Unnamed_1; ACEL-16-1276-s003.xlsx-Protein_lists_related_to_Fig_1C-Unnamed_1
Caption: not affect the age‐related differences in the abundance of these proteins (Fig. 1A, Table **S3**)  Table S3 Protein lists used to create Fig. 1  Click here for additional data file
Genes (145): TAGLN ZNF512 HADHA PFN1 BLVRB PGM1 DOK1 SLC25A3 PRDX2 POTEJ LDHB LDHA DLST DDX52 RPS16 HSPD1 HP ALB COQ8A KRT19 EIF3E H4C1 KRT1 SLC25A11 ESD ENO3 SERPINA1 TAT AMPD3 KLHL40 HNRNPK PTGR2 SERPINB6 ACADS CYC1 FHL3 PADI2 NAA15 GNAZ GPT ADCK2 SDHB MYO16 CUL4A GLO1 RAB1A APOBEC2 SOD2 CP MYH3 DES H2AC25 HAGH FLNA GPD1L SLC25A31 PYGL MT-CO2 FKBPL GDI2 DNM1L ALDOA SELENBP1 LRATD2 PLIN4 ERLIN2 LDB3 COL6A3 ATP5F1B CAPZA1 PRDX6 ITM2A HSPB6 CA2 ACTBL2 NEFH PLCL1 ACO2 CSRP3 MYH15 GYS1 MYOZ1 LMAN2 FABP3 ZNF618 SARS2 CFL2 NDUFV1 AKR1B1 ALDH1A1 GSTZ1 PACSIN3 C19orf81 FH IDI2 CKB ANKRD22 NDUFA2 SYNM LTO1 ATP5ME VCL ANKZF1 NDUFS3 TUBA8 H3C1 SLC25A6 LRRFIP1 IDH2 CLIC4 HIBADH PGAM1 ACTN1 HSPA8 DRC11 TCAP P4HB CS SUCLA2 HSP90AB1 GYG1 ATP5PD MDH1 DECR1 NDUFAF4 HSPA9 COX5B DHFR PHB2 APOA1 TSNAXIP1 ZPBP CEP126 ACADM PHB1 HSPA4 NAXE KRT77 PPP2R1A NDUFS2 MDH2 VRK1 MYH4 UBA52 PAM

Column: ACEL-16-1276-s003.xlsx-Protein_lists_related_to_Fig_1A-Unnamed_4
Caption: not affect the age‐related differences in the abundance of these proteins (Fig. 1A, Table **S3**)  Table S3 Protein lists used to create Fig. 1  Click here for additional data file
Genes (20): FHL5 UQCRFS1 ALDOB MYH1 ATP2A3 TPI1 PGK1 PRDX5 PPP1CA ATP5PO PKM CKMT2 GOLM1 PDLIM1 CHAT ATP2A1 TTR FBP2 UQCRB ALDH5A1

Column: ACEL-16-1276-s003.xlsx-Protein_lists_related_to_Fig_1A-Unnamed_5
Caption: not affect the age‐related differences in the abundance of these proteins (Fig. 1A, Table **S3**)  Table S3 Protein lists used to create Fig. 1  Click here for additional data file
Genes (90): ATP5PD CFL2 MDH2 ZPBP IDH2 HNRNPK AKR1B1 DECR1 NDUFAF4 GPT SARS2 GNAZ PHB2 FABP3 ZNF512 PLIN4 GLO1 ACTN1 LDB3 AMPD3 DOK1 ADCK2 VRK1 RPS16 CYC1 ATP5ME HSP90AB1 ANKZF1 HSPB6 LDHB HSPA4 DHFR PADI2 POTEJ CSRP3 KRT1 MYH3 PHB1 PRDX6 PFN1 COQ8A ALB LMAN2 PACSIN3 MT-CO2 MYOZ1 GYG1 KRT19 TAGLN FHL3 TAT TCAP DNM1L GYS1 VCL NDUFS3 LTO1 NDUFS2 DRC11 C19orf81 LRATD2 ACADM EIF3E COX5B NAA15 COL6A3 SELENBP1 SOD2 ZNF618 LDHA TUBA8 MDH1 PTGR2 HSPD1 PAM ITM2A LRRFIP1 UBA52 ACTBL2 HSPA8 GSTZ1 PGM1 ATP5F1B RAB1A ANKRD22 PPP2R1A DLST CAPZA1 CEP126 ESD

Column: ACEL-16-1276-s003.xlsx-Protein_lists_related_to_Fig_1A-Unnamed_6
Caption: not affect the age‐related differences in the abundance of these proteins (Fig. 1A, Table **S3**)  Table S3 Protein lists used to create Fig. 1  Click here for additional data file
Genes (56): NDUFV1 CS ALDH1A1 HP FKBPL PLCL1 SDHB HSPA8 SLC25A31 SUCLA2 KRT77 APOA1 PGAM1 DDX52 P4HB H4C1 CA2 HSPA9 SERPINA1 MYH15 HAGH ALDOA BLVRB GPD1L SYNM ERLIN2 HADHA FLNA ENO3 MYH4 NEFH SLC25A11 PRDX2 ACADS DES FH PYGL CKB H2AC25 TSNAXIP1 NAXE CP HIBADH CLIC4 ACO2 APOBEC2 IDI2 GDI2 SLC25A6 KLHL40 NDUFA2 H3C1 MYO16 SERPINB6 CUL4A SLC25A3

Column: ACEL-16-1276-s003.xlsx-Protein_lists_related_to_Fig_1B-Table_S3_Protein_lists_used_to_create_Figure_1B
Caption: not affect the age‐related differences in the abundance of these proteins (Fig. 1A, Table **S3**)  Table S3 Protein lists used to create Fig. 1  Click here for additional data file
Genes (49): H3C1 ANKRD22 ADSS1 FLNA CA2 SERPINB6 CLIC4 PGK2 TUBA8 ALDH5A1 PPP2R1A PREP GOLM1 SMYD1 SLC25A13 SLC25A6 TAGLN STOML3 ALDH1A1 ERLIN2 ALB ALDH9A1 TAT MSR1 VRK1 SLC25A3 CUL4A PDE10A RPL18 CEP126 UQCRB UQCRFS1 NDUFV2 HSPA4 SERPINA1 NNT PRDX2 LRATD2 TSNAXIP1 H2AC25 PDLIM1 KRT77 YWHAB CA1 CYCS SUCLA2 APOA1 LRRFIP1 PLCL1

Column: ACEL-16-1276-s003.xlsx-Protein_lists_related_to_Fig_1B-Unnamed_1
Caption: not affect the age‐related differences in the abundance of these proteins (Fig. 1A, Table **S3**)  Table S3 Protein lists used to create Fig. 1  Click here for additional data file
Genes (90): ANKZF1 PTGR2 DNM1L TCEANC2 CAPZA1 SUCLA2 NDUFS2 COL6A3 SELENBP1 SMYD1 DLST FABP3 PGM1 LTO1 SDHB HP LDB3 GC MYOZ1 MT-CO2 MDH1 SERPINB6 HSPE1 NDUFA9 LDHB NNT LCP1 ETFB TRIM72 HSPD1 CYB5R4 GPT FKBP10 FHL3 ATP5F1B FAM78B ALDH1A1 STOML3 HSPA9 AK5 HADHA COX7A1 CMBL DECR1 PKM GDI1 PGAM1 ACAD8 TNNI1 HSPB1 GNAZ COX5B AKR1B1 FH HAGH COQ8A MYOT PRDX6 PFN1 LRATD2 KRT19 ATP1A2 ACO2 ZPBP NDUFS3 PAM RPS16 TCAP KIF22 AMACR PPP2R1A DRC11 MON1B SARS2 MDH2 AHCY MYBPC1 RPL18 PDHA1 FGG HSPB6 CKB KRT1 GSTZ1 SLC25A31 TTR H3C1 ATP5MG NAA15 ADCK2

Column: ACEL-16-1276-s003.xlsx-Protein_lists_related_to_Fig_1B-Unnamed_4
Caption: not affect the age‐related differences in the abundance of these proteins (Fig. 1A, Table **S3**)  Table S3 Protein lists used to create Fig. 1  Click here for additional data file
Genes (39): NDUFV2 SERPINA1 PLCL1 ALB ALDH9A1 CEP126 HSPA4 YWHAB KRT77 TSNAXIP1 LRRFIP1 TAGLN ALDH5A1 CA2 VRK1 CYCS GOLM1 CA1 SLC25A3 H2AC25 PGK2 FLNA PDLIM1 UQCRB UQCRFS1 MSR1 SLC25A6 PDE10A CLIC4 ANKRD22 TAT APOA1 ERLIN2 PRDX2 TUBA8 PREP SLC25A13 CUL4A ADSS1

Column: ACEL-16-1276-s003.xlsx-Protein_lists_related_to_Fig_1B-Unnamed_5
Caption: not affect the age‐related differences in the abundance of these proteins (Fig. 1A, Table **S3**)  Table S3 Protein lists used to create Fig. 1  Click here for additional data file
Genes (10): PPP2R1A ALDH1A1 NNT LRATD2 RPL18 H3C1 STOML3 SUCLA2 SERPINB6 SMYD1

Column: ACEL-16-1276-s003.xlsx-Protein_lists_related_to_Fig_1B-Unnamed_6
Caption: not affect the age‐related differences in the abundance of these proteins (Fig. 1A, Table **S3**)  Table S3 Protein lists used to create Fig. 1  Click here for additional data file
Genes (80): NDUFS2 GC HSPA9 PGM1 FKBP10 KRT1 HSPD1 PAM PKM ZPBP AMACR SDHB COL6A3 FABP3 CAPZA1 SLC25A31 LTO1 LDB3 AHCY TRIM72 GDI1 AKR1B1 ACAD8 GNAZ FH DLST ADCK2 HAGH CMBL ATP1A2 TNNI1 GSTZ1 PFN1 PDHA1 RPS16 MYBPC1 TCAP AK5 COX5B PTGR2 MYOZ1 NAA15 COX7A1 SARS2 PGAM1 FGG SELENBP1 DRC11 ETFB KRT19 NDUFA9 ATP5F1B FAM78B HSPB6 HP CYB5R4 DECR1 HSPE1 CKB FHL3 COQ8A MYOT DNM1L MON1B TTR ACO2 ATP5MG KIF22 LCP1 NDUFS3 LDHB ANKZF1 HSPB1 MDH1 MDH2 MT-CO2 HADHA GPT TCEANC2 PRDX6

Column: ACEL-16-1276-s003.xlsx-Protein_lists_related_to_Fig_1C-Unnamed_2
Caption: not affect the age‐related differences in the abundance of these proteins (Fig. 1A, Table **S3**)  Table S3 Protein lists used to create Fig. 1  Click here for additional data file
Genes (66): PARK7 ANXA5 ACO2 PDIA3 CA2 FHL3 APOA1 NDUFS2 HSPB1 TTN NT5C3A DLD ATP5F1B APOBEC2 SERPINC1 PYGM ALDH4A1 VCP TTR AKR1B1 GC MYOZ1 ANKRD2 FABP4 ACTA1 SRL PSMB4 CA3 HSPB6 PDHB CRYAB PRKAR1A CAT FGG ANXA1 COX5A CKM RAD23A AKR1A1 PRDX3 HSPA1A TPI1 PGM1 GPD1 ANXA7 GATD3 SELENBP1 TUFM MYL1 UBA1 FH HSPA9 LDHB CASQ1 MYH1 VCL ALDH2 TF FABP3 TNNT3 ENO3 PEPD UQCRFS1 MYL2 GPD1L GSTO1

Column: ACEL-16-1276-s003.xlsx-Protein_lists_related_to_Fig_1C-Unnamed_3
Caption: not affect the age‐related differences in the abundance of these proteins (Fig. 1A, Table **S3**)  Table S3 Protein lists used to create Fig. 1  Click here for additional data file
Genes (33): YWHAE C4A CA3 PRKAR2A SLC25A4 RPS27A ACADM MYH1 GOT2 LDHB FGA AHSG BLVRB FLNC PFKL ATP5F1B TALDO1 ATP5F1A ANXA2 CFL1 CRAT ACTB MYL1 HBG1 TTN FABP4 ANKRD2 EEF2 FH OAS2 APEH HSPA4 TAGLN

Column: ACEL-16-1276-s003.xlsx-Protein_lists_related_to_Fig_1C-Unnamed_8
Caption: not affect the age‐related differences in the abundance of these proteins (Fig. 1A, Table **S3**)  Table S3 Protein lists used to create Fig. 1  Click here for additional data file
Genes (16): PKM PPP1CA CHAT PRDX5 FBP2 FHL5 ALDH5A1 PDLIM1 UQCRB ATP2A3 PGK1 GOLM1 ATP5PO ALDOB CKMT2 ATP2A1

Column: ACEL-16-1276-s003.xlsx-Protein_lists_related_to_Fig_1C-Unnamed_10
Caption: not affect the age‐related differences in the abundance of these proteins (Fig. 1A, Table **S3**)  Table S3 Protein lists used to create Fig. 1  Click here for additional data file
Genes (76): PADI2 ZNF618 RPS16 COQ8A LMAN2 EIF3E NDUFS3 CYC1 PACSIN3 PAM ZNF512 ACTN1 PTGR2 TUBA8 SOD2 MT-CO2 ITM2A HNRNPK DLST PHB1 HSPD1 CEP126 ZPBP DOK1 KRT19 CAPZA1 C19orf81 GLO1 COX5B ESD LDHA TAT ANKZF1 TCAP DECR1 GYS1 PRDX6 PPP2R1A PLIN4 COL6A3 HSP90AB1 ATP5PD GPT VRK1 RAB1A CFL2 MDH1 PHB2 LRRFIP1 ATP5ME GYG1 IDH2 DHFR MDH2 POTEJ ADCK2 CSRP3 LTO1 GNAZ DNM1L ACTBL2 NDUFAF4 DRC11 SARS2 PFN1 NAA15 GSTZ1 KRT1 LRATD2 ALB UBA52 ANKRD22 HSPA8 LDB3 AMPD3 MYH3

Column: ACEL-16-1276-s003.xlsx-Protein_lists_related_to_Fig_1C-Unnamed_11
Caption: not affect the age‐related differences in the abundance of these proteins (Fig. 1A, Table **S3**)  Table S3 Protein lists used to create Fig. 1  Click here for additional data file
Genes (9): VCL FABP3 SELENBP1 NDUFS2 MYOZ1 FHL3 AKR1B1 PGM1 HSPB6

Column: ACEL-16-1276-s003.xlsx-Protein_lists_related_to_Fig_1C-Unnamed_15
Caption: not affect the age‐related differences in the abundance of these proteins (Fig. 1A, Table **S3**)  Table S3 Protein lists used to create Fig. 1  Click here for additional data file
Genes (38): HSPB1 GATD3 RAD23A PYGM CAT SERPINC1 ACTA1 ANXA7 TUFM PDIA3 VCP GC PRKAR1A GSTO1 PARK7 FGG CRYAB PEPD ALDH4A1 PDHB NT5C3A HSPA1A UBA1 PSMB4 SRL ANXA1 PRDX3 MYL2 AKR1A1 CKM TNNT3 GPD1 TF DLD ANXA5 ALDH2 COX5A CASQ1

Column: ACEL-16-1276-s003.xlsx-Protein_lists_related_to_Fig_1C-Unnamed_16
Caption: not affect the age‐related differences in the abundance of these proteins (Fig. 1A, Table **S3**)  Table S3 Protein lists used to create Fig. 1  Click here for additional data file
Genes (5): CA3 ANKRD2 TTN MYL1 FABP4

Column: ACEL-16-1276-s003.xlsx-Protein_lists_related_to_Fig_1C-Unnamed_18
Caption: not affect the age‐related differences in the abundance of these proteins (Fig. 1A, Table **S3**)  Table S3 Protein lists used to create Fig. 1  Click here for additional data file
Genes (7): ENO3 GPD1L APOA1 ACO2 HSPA9 APOBEC2 CA2

Column: ACEL-16-1276-s003.xlsx-Protein_lists_related_to_Fig_1C-Unnamed_19
Caption: not affect the age‐related differences in the abundance of these proteins (Fig. 1A, Table **S3**)  Table S3 Protein lists used to create Fig. 1  Click here for additional data file
Genes (47): IDI2 NEFH ACADS HAGH TSNAXIP1 HIBADH CS NDUFV1 SLC25A11 FLNA PYGL CP SERPINA1 MYO16 SUCLA2 SLC25A31 SYNM H4C1 HSPA8 CUL4A FKBPL PRDX2 SERPINB6 ALDOA NDUFA2 MYH4 KRT77 SDHB PGAM1 P4HB GDI2 KLHL40 DDX52 ERLIN2 PLCL1 DES SLC25A6 CKB HADHA MYH15 H3C1 CLIC4 SLC25A3 HP ALDH1A1 H2AC25 NAXE

Column: ACEL-16-1276-s003.xlsx-Protein_lists_related_to_Fig_1C-Unnamed_21
Caption: not affect the age‐related differences in the abundance of these proteins (Fig. 1A, Table **S3**)  Table S3 Protein lists used to create Fig. 1  Click here for additional data file
Genes (20): APEH YWHAE ACTB ATP5F1A FGA AHSG C4A RPS27A EEF2 CFL1 OAS2 SLC25A4 ANXA2 TALDO1 HBG1 FLNC PRKAR2A CRAT GOT2 PFKL
